Paper: PMC13616907
Source: Rummagene, which extracts columns of genes from supplementary tables. Genes are given as human symbols even where the study used another organism, and not in the table's order.

Column: 41467_2026_77210_MOESM1_ESM.pdf-5-P_N
Genes (21): CCR7, CD69, CTLA4, CXCL10, CXCL9, CXCR6, FOXP3, ICOS, IFNG, IL2RA, IL4, IL7R, IRF1, ITGAE, LAG3, MKI67, PCNA, PDCD1, STAT1, TCF7, TIGIT

Column: 41467_2026_77210_MOESM1_ESM.pdf-5-1_F
Genes (5): CCR7, CD69, LAG3, PCNA, TIGIT

Column: 41467_2026_77210_MOESM1_ESM.pdf-12-Unnamed_12
Genes (57): ACAA2, AFM, AMACR, ANPEP, AOX1, APOE, BHMT, C3, C4A, C4B, CA12, CD74, CDH6, CDKN1A, CFB, COL4A1, CRYAB, CYP24A1, DUSP23, EEF1G, EPHA7, GPX3, HAVCR1, HIF1A, HSPB8, IGFBP7, ITGB3, ITGB6, KL, LCN2, LRP2, MMP7, NAMPT, NREP, NRP1, NTN4, PBLD, PCK1, PROM1, RPL23, SERPINA3, SLC13A3, SLC22A12, SLC22A6, SLC22A7, SLC22A8, SLC4A4, SLC5A12, SLC6A19, SOD2, SPP1, STAT1, THY1, TNFSF10, VCAM1, VIM, WWC1

Column: 41467_2026_77210_MOESM1_ESM.pdf-15-Unnamed_3
Genes (17): CD3E, CD8A, COL4A1, CXCL12, CXCL9, CXCR4, ENG, FXYD4, GIMAP4, GNAI2, IL7R, MS4A1, MYLK, NAMPT, PLVAP, SOCS3, TCF21

Column: 41467_2026_77210_MOESM1_ESM.pdf-16-e_AEBP1
Genes (18): CCDC80, CCL19, CCN4, CD3E, CD59, CD8A, CDH6, CXCR4, IL7R, LUM, PAPPA2, PFKFB3, POSTN, PRKACB, PROM1, PTPRC, SOST, SULF1

Column: 41467_2026_77210_MOESM1_ESM.pdf-34-Gene; 41467_2026_77210_MOESM1_ESM.pdf-34-Ensembl_ID
Genes (59): ACKR2, ACSM2B, APOD, APOE, AQP2, ARNT2, ATP6V0D2, ATP6V1G3, BMX, BST2, C3, CALD1, CALM1, CCL2, CCL21, CCL4, CD300LG, CD69, CD74, CD9, CHMP1A, CLDN11, COL12A1, COL1A1, COL1A2, CXCL1, CYP7B1, DPEP1, EMCN, FABP4, FLT1, FXYD4, GADD45B, GATM, GLIS3, GNG11, GPX3, ID1, IER3, IGFBP7, IL7R, ITGA8, KCNIP4, KLF6, LCN2, LTBP4, LUM, LYVE1, MDK, MIF, MIOX, MMP7, NAMPT, NFKBIA, NPHS1, NPHS2, NR4A2, ORAI1, SPP1

Column: 41467_2026_77210_MOESM1_ESM.pdf-35-PLSCR2
Genes (34): CRYAB, ESCO2, PCLAF, PRC1, PTPRB, PTPRC, RGS1, RPL23, SLC12A1, SLC12A3, SLC13A3, SLC14A1, SLC14A2, SLC15A2, SLC22A6, SLC22A7, SLC26A4, SLC26A7, SLC34A1, SLC4A4, SLC4A9, SLC5A12, SLC6A18, SLC6A19, SLC7A10, SLC7A13, SLC8A1, SOD2, SPP2, TAGLN, TFCP2L1, VIM, YPEL2, ZFP36

Column: 41467_2026_77210_MOESM1_ESM.pdf-35-ENSG00000163746
Genes (33): CRYAB, ESCO2, PCLAF, PRC1, PTPRB, PTPRC, RGS1, RPL23, SLC12A1, SLC12A3, SLC13A3, SLC14A1, SLC14A2, SLC15A2, SLC22A6, SLC22A7, SLC26A4, SLC26A7, SLC34A1, SLC4A4, SLC4A9, SLC5A12, SLC6A18, SLC6A19, SLC7A10, SLC7A13, SLC8A1, SPP2, TAGLN, TFCP2L1, VIM, YPEL2, ZFP36
